Gene lists read by software from the paper's tables and supplementary files (Rummagene). Names were converted to human gene symbols, whatever the organism studied; row order is not kept.

Genes (23): CD163, CD19, CD1C, CD22, CD247, CD36, CD37, CD38, CD3D, CD4, CD44, CD47, CD48, CD53, CD59, CD63, CD72, CD74, CD81, CD82, CD8A, CD9, CD99
Column: 41467_2024_54643_MOESM7_ESM.xlsx-Fig3a-Genes

Genes (2097): A1BG, A2M, A2ML1, AARS1, ABCD3, ABCE1, ABCF1, ABCF2, ABCF3, ABHD14B, ABI1, ABRACL, ACAA1, ACAA2, ACAD9, ACADM, ACADVL, ACAT1, ACAT2, ACIN1, ACLY, ACO1, ACO2, ACOT11, ACOT13, ACOT7, ACOX1, ACP1, ACP3, ACSL1, ACSL3, ACTA1, ACTBL2, ACTG2, ACTN1, ACTN4, ACTR1A, ACTR2, ACTR3, ADAM10, ADAR, ADH1B, ADH5, ADK, ADRM1, ADSL, ADSS2, AEBP1, AFM, AGA, AGK, AGL, AGRN, AGT, AHCY, AHNAK, AHNAK2, AHSA1, AHSG, AIFM1, AIMP1, AIMP2, AK1, AK2, AK3, AK4, AKR1A1, AKR1B1, AKR1B10, AKR1C2, AKR1C3, AKR1D1, AKR1E2, AKT1, ALAD, ALB, ALCAM, ALDH16A1, ALDH18A1, ALDH1A1, ALDH2, ALDH3A2, ALDH4A1, ALDH5A1, ALDH7A1, ALDH9A1, ALDOA, ALDOC, ALOX12B, ALOX15B, ALOXE3, ALYREF, AMBP, AMDHD2, ANP32A, ANP32B, ANXA1, ANXA11, ANXA2, ANXA3, ANXA4, ANXA5, ANXA6, ANXA7, ANXA8, ANXA8L1, AP1B1, AP1G1, AP1M2, AP2A1, AP2A2, AP2B1, AP2M1, AP2S1, AP3B1, APBA1, APCS, APEH, APEX1, API5, APMAP, APOA1, APOA2, APOA4, APOB, APOC1, APOC3, APOD, APOE, APOH, APRT, ARCN1, ARF4, ARF5, ARF6, ARFIP1, ARG1, ARHGAP1, ARHGDIA, ARHGDIB, ARL1, ARL3, ARL6IP5, ARL8B, ARPC1A, ARPC1B, ARPC2, ARPC3, ARPC4, ARPC5, ARPC5L, ARPIN, ARSF, ASAH1, ASPH, ASPN, ASPRV1, ASS1, ATG3, ATG7, ATIC, ATL2, ATL3, ATOX1, ATP12A, ATP1A1, ATP1A4, ATP1B1, ATP1B3, ATP2A2, ATP2B4, ATP5F1A, ATP5F1B, ATP5F1C, ATP5F1D, ATP5ME, ATP5MF, ATP5MG, ATP5MK, ATP5PB, ATP5PD, ATP5PF, ATP5PO, ATP6AP1, ATP6V0A1, ATP6V0D1, ATP6V1A, ATP6V1B2, ATP6V1D, ATP6V1E1, ATP6V1F, ATP6V1G1, ATP6V1H, AZGP1, B2M, BAG3, BAIAP2, BANF1, BASP1, BAX, BAZ1A, BCAM, BCAP31, BDH2, BGN, BICD2, BID, BKGD, BLMH, BLOC1S2, BLVRA, BLVRB, BOLA2, BPIFA1, BPIFB1, BPNT1, BRIX1, BRK1, BROX, BSG, BTF3, BTF3L4, BUB3, BYSL, BZW1, BZW2, C11orf68, C11orf98, C1QA, C1QB, C1QBP, C1QC, C1S, C2, C3, C4A, C4BPA, C5, C6, C8A, C8B, C8G, C9, CA1, CA12, CA2, CA6, CAB39, CACYBP, CAD, CALD1, CALML3, CALML5, CALR, CALU, CAMK2D, CAND1, CANX, CAP1, CAPG, CAPN1, CAPN2, CAPNS1, CAPNS2, CAPRIN1, CAPS, CAPZA1, CAPZA2, CAPZB, CARD18, CARHSP1, CARS1, CASK, CASP1, CASP14, CAST, CAT, CAV1, CAVIN1, CAVIN3, CBR1, CBR3, CBX1, CBX3, CCAR2, CCDC6, CCS, CCT2, CCT3, CCT4, CCT5, CCT6A, CCT7, CCT8, CD109, CD14, CD1D, CD276, CD2AP, CD36, CD44, CD47, CD59, CD74, CD9, CDC37, CDC42, CDC5L, CDCP1, CDH1, CDH13, CDH3, CDK5RAP3, CDSN, CEACAM5, CELSR2, CENPX, CFB, CFH, CFL1, CHCHD3, CHMP2A, CHMP3, CHMP4A, CHMP4B, CHP1, CIAO1, CIAPIN1, CISD1, CKAP4, CKAP5, CKB, CKMT1A, CLCA2, CLEC3B, CLIC1, CLIC3, CLIC4, CLINT1, CLIP1, CLNS1A, CLTB, CLTC, CLU, CLUH, CMA1, CMAS, CMPK1, CNDP2, CNN1, CNN2, CNOT12, CNP, CNPY2, COASY, COG3, COL12A1, COL14A1, COL15A1, COL16A1, COL17A1, COL18A1, COL1A1, COL1A2, COL21A1, COL2A1, COL3A1, COL4A1, COL4A2, COL5A1, COL5A2, COL5A3, COL6A1, COL6A2, COL6A3, COL7A1, COLGALT1, COMMD2, COMMD4, COMT, COPA, COPB1, COPB2, COPE, COPG1, COPS2, COPS3, COPS4, COPS5, COPS8, COPZ1, CORO1A, CORO1B, CORO1C, CORO7, COTL1, COX4I1, COX5A, COX5B, COX6A1, COX6C, COX7A2, COX7C, COXFA4, COXFA4L2, CP, CPA3, CPA4, CPM, CPNE1, CPNE3, CPSF6, CPVL, CRABP2, CREG1, CRIP2, CRKL, CRNN, CRYAB, CRYBG1, CRYZ, CS, CSDE1, CSE1L, CSK, CSNK1A1, CSNK2A2, CSNK2B, CSRP1, CST1, CST2, CST3, CST4, CST6, CSTA, CSTB, CTBP1, CTNNA1, CTNNB1, CTNND1, CTPS1, CTSA, CTSB, CTSC, CTSD, CTSG, CTSH, CTSV, CTSZ, CTTN, CUL1, CUL4A, CYB5B, CYB5R1, CYB5R2, CYB5R3, CYC1, CYCS, CYFIP1, CYRIB, DAD1, DARS1, DAZAP1, DBI, DBN1, DBNL, DBT, DCD, DCN, DCPS, DCTD, DCTN1, DCTN2, DCTN3, DCXR, DDAH2, DDB1, DDOST, DDRGK1, DDT, DDX1, DDX17, DDX21, DDX23, DDX27, DDX39A, DDX39B, DDX3X, DDX42, DDX46, DDX5, DDX6, DECR1, DEK, DERA, DES, DGKA, DHCR7, DHRS1, DHRS7, DHX15, DHX9, DIABLO, DIAPH1, DIAPH2, DIS3, DKC1, DLAT, DLD, DLST, DMBT1, DMKN, DNAJB1, DNAJB11, DNAJC13, DNAJC3, DNAJC7, DNAJC8, DNASE2, DNM1L, DNM2, DNPEP, DPM1, DPP3, DPP7, DPT, DPY30, DPYD, DPYSL2, DPYSL3, DRAP1, DRG1, DSC1, DSC2, DSC3, DSG1, DSG2, DSG3, DSP, DST, DSTN, DTD1, DTYMK, DUOX1, DUSP23, DUSP3, DYNC1H1, DYNC1I2, DYNC1LI1, DYNC1LI2, DYSF, EBNA1BP2, ECH1, ECHDC1, ECHS1, ECM1, ECPAS, EDC4, EDF1, EEA1, EEF1A2, EEF1B2, EEF1D, EEF1E1, EEF1G, EEF2, EFEMP1, EFHD2, EFTUD2, EGFR, EHD1, EHD2, EHD4, EIF2A, EIF2AK2, EIF2B4, EIF2S1, EIF2S2, EIF2S3, EIF3A, EIF3B, EIF3D, EIF3E, EIF3F, EIF3G, EIF3H, EIF3I, EIF3J, EIF3L, EIF4A1, EIF4A2, EIF4A3, EIF4B, EIF4E, EIF4G1, EIF4G2, EIF4H, EIF5, EIF5A, EIF5B, EIF6, ELAVL1, ELOB, ELOC, ELP1, EMC1, EMD, EMILIN1, EML2, EML4, ENDOD1, ENO1, ENOPH1, EPHA7, EPHX1, EPPK1, EPRS1, EPS8L1, EPS8L2, ERAP1, ERG28, ERGIC1, ERH, ERLIN1, ERLIN2, ERMP1, ERO1A, ERP29, ERP44, ESD, ESYT1, ESYT2, ETF1, ETFA, ETFB, ETHE1, EVPL, EWSR1, EXOC1, EXOC3, EZR, F11R, F12, F13A1, F2, FABP4, FABP5, FAH, FAHD1, FAM120A, FAM162A, FARSA, FARSB, FASN, FAT2, FAU, FBL, FBLL1, FBLN1, FBLN2, FBN1, FBP1, FCER1G, FCGBP, FCGR3A, FDPS, FDXR, FEN1, FERMT1, FERMT3, FGA, FGB, FGG, FH, FIS1, FKBP10, FKBP1A, FKBP2, FKBP3, FKBP4, FKBP5, FKBP9, FLG, FLG2, FLII, FLNA, FLNB, FLNC, FLOT1, FLOT2, FLT1, FMOD, FN1, FNTA, FSCN1, FTH1, FTL, FTO, FUBP1, FUBP3, FUCA1, FUS, FXR1, G3BP1, G6PD, GAA, GALE, GALK1, GANAB, GAPDH, GAPVD1, GAR1, GARS1, GART, GBA1, GBE1, GBP1, GBP2, GBP6, GC, GCHFR, GCN1, GDA, GDI1, GDI2, GDPD3, GET3, GFM1, GFPT1, GFUS, GGCT, GGH, GH2, GIMAP4, GIPC1, GLA, GLB1, GLG1, GLO1, GLOD4, GLRX, GLRX3, GLTP, GLUD1, GLUL, GM2A, GMDS, GMFB, GMPPA, GMPPB, GMPS, GNA11, GNA13, GNAI1, GNAI2, GNAI3, GNAS, GNB1, GNB2, GNG12, GNG5, GNL3, GNPDA1, GNS, GOLGA2, GOLGA3, GOLGA7, GOPC, GOT1, GOT2, GPC1, GPI, GPLD1, GPNMB, GPS1, GPT, GPX1, GPX3, GPX4, GRB2, GRHPR, GRIA2, GRWD1, GSDMA, GSDME, GSN, GSPT1, GSPT2, GSS, GSTK1, GSTM1, GSTM3, GSTO1, GSTP1, GTF2I, GUSB, GYG1, GYS1, H1-0, H1-10, H1-2, H1-3, H1-4, H1-5, H2AC21, H2BC11, H3-7, H4C1, H6PD, HACD3, HADH, HADHA, HADHB, HAGH, HAL, HARS1, HAS1, HBA1, HBB, HBD, HBG1, HBG2, HCFC1, HDGF, HDHD2, HDHD5, HDLBP, HEBP2, HEXA, HEXB, HGS, HIBADH, HIBCH, HIGD1A, HINT1, HIP1R, HK1, HLA-A, HLA-B, HLA-DRA, HLA-DRB1, HLA-DRB3, HMGB1, HMGB2, HMGB3, HMOX1, HMOX2, HNRNPA0, HNRNPA1, HNRNPA2B1, HNRNPA3, HNRNPAB, HNRNPC, HNRNPD, HNRNPDL, HNRNPF, HNRNPH1, HNRNPH2, HNRNPH3, HNRNPK, HNRNPL, HNRNPM, HNRNPR, HNRNPU, HNRNPUL1, HNRNPUL2, HP, HP1BP3, HPRT1, HPSE, HPX, HRG, HRNR, HS1BP3, HSD17B10, HSD17B12, HSD17B4, HSP90AA1, HSP90AB1, HSP90B1, HSPA2, HSPA4, HSPA4L, HSPA5, HSPA8, HSPA9, HSPB1, HSPB6, HSPD1, HSPE1, HSPG2, HSPH1, HTATIP2, HTRA1, HUWE1, HYOU1, IAH1, IARS1, IARS2, IDE, IDH1, IDH2, IDH3A, IDH3G, IFI16, IFI30, IGF2BP3, IGF2R, IGLL5, IGSF3, IL18, IL1RN, IL36G, IL37, ILF2, ILF3, ILK, IMMT, IMPA1, IMPA2, IMPDH1, IMPDH2, INF2, IPO4, IPO5, IPO7, IPO9, IQGAP1, IQGAP2, IRF6, ISOC1, IST1, ITGA2, ITGA3, ITGA6, ITGAM, ITGB1, ITGB4, ITGB6, ITIH1, ITIH2, ITIH4, ITPA, IVD, IVL, JCHAIN, JMJD7, JPT2, JUP, KARS1, KCTD12, KDSR, KHDRBS1, KHSRP, KIF5B, KLC1, KLC3, KLK10, KLK14, KLK7, KNG1, KPLCE, KPNB1, KPRP, KRAS, KREMEN2, KRT1, KRT10, KRT12, KRT13, KRT14, KRT15, KRT16, KRT17, KRT18, KRT19, KRT2, KRT23, KRT25, KRT28, KRT3, KRT31, KRT34, KRT4, KRT5, KRT6A, KRT6B, KRT7, KRT71, KRT72, KRT73, KRT75, KRT76, KRT77, KRT78, KRT79, KRT8, KRT80, KRT85, KRT9, KTN1, KYNU, LACRT, LAD1, LAMA1, LAMA3, LAMA4, LAMA5, LAMB1, LAMB2, LAMB3, LAMC1, LAMC2, LAMP1, LAMP2, LAMTOR1, LAMTOR3, LANCL1, LAP3, LARP1, LASP1, LBP, LCN1, LCN2, LCP1, LDHA, LDHB, LEMD2, LETM1, LGALS1, LGALS3, LGALS3BP, LGALS7, LGALSL, LHPP, LIMA1, LIMS1, LIN7C, LMAN1, LMAN2, LMAN2L, LMNA, LMNB1, LMNB2, LNPEP, LONP1, LPA, LPCAT2, LPP, LRBA, LRG1, LRPAP1, LRPPRC, LRRC47, LRRC59, LRRFIP1, LRRK1, LSM2, LSM3, LSM8, LTA4H, LTF, LUC7L2, LUC7L3, LUM, LXN, LY6D, LY6G6C, LYPLA1, LYPLA2, LYZ, LZIC, M6PR, MACF1, MACROH2A1, MACROH2A2, MAK, MAL2, MANF, MANSC1, MAOA, MAOB, MAP2K1, MAP4, MAPK1, MAPK13, MAPK14, MAPK3, MAPRE1, MARCKS, MARS1, MAT2A, MAT2B, MATR3, MBOAT7, MCAM, MCM10, MCM3, MCTS1, MDH1, MDH2, ME1, ME2, MEAK7, MED23, MEMO1, METAP1, METAP2, MFAP4, MFGE8, MGST1, MGST2, MGST3, MICALL1, MIF, MLEC, MME, MMP10, MOB2, MOGS, MPO, MPST, MRPL41, MRPS23, MRPS34, MSN, MT-CO2, MTA2, MTAP, MTCH2, MTDH, MTHFD1, MTPN, MUC5B, MVD, MVP, MYBBP1A, MYDGF, MYG1, MYH10, MYH11, MYH13, MYH14, MYH4, MYH8, MYH9, MYL6, MYL9, MYLK, MYO18A, MYO1B, MYO1C, MYO1D, MYO1E, MYO3B, MYOF, MYOM1, NAA50, NACA, NAE1, NAGK, NAMPT, NANS, NAP1L1, NAP1L4, NAPA, NAPRT, NARS1, NASP, NAT10, NAXE, NCCRP1, NCKAP1, NCSTN, NDRG1, NDUFA13, NDUFA2, NDUFA9, NDUFB10, NDUFB11, NDUFB4, NDUFS1, NDUFS2, NDUFS3, NDUFS4, NDUFS8, NDUFV2, NECTIN4, NEDD8, NENF, NEU2, NFKB1, NHERF1, NHP2, NIBAN2, NID1, NID2, NIPSNAP1, NIPSNAP2, NIT1, NIT2, NME1, NME2, NMT1, NNMT, NNT, NOLC1, NONO, NOP2, NOP56, NOP58, NOTCH4, NPC2, NPEPPS, NPLOC4, NPM1, NPTN, NQO1, NQO2, NRDC, NRM, NSDHL, NSF, NSFL1C, NSUN2, NT5C, NT5C2, NUCB1, NUCKS1, NUCLEOLIN, NUDC, NUDT16, NUDT21, NUDT5, NUMA1, NUMB, NUP107, NUP153, NUP155, NUP54, NUP62, NUP93, NUP98, NUTF2, NXN, OCIAD2, OGDH, OGN, OLA1, OLFML1, OLFML3, OPRPN, ORM1, ORM2, OSTF1, OTUB1, OTULIN, OXSR1, P4HA1, P4HA2, P4HB, PA2G4, PABPC1, PABPC4, PABPN1, PACSIN2, PACSIN3, PAFAH1B1, PAFAH1B2, PAFAH1B3, PAICS, PAK2, PALLD, PARK7, PARP1, PARVA, PAXX, PBDC1, PC, PCBP1, PCBP2, PCK2, PCMT1, PCNA, PCNP, PCOLCE, PCYOX1, PCYT1A, PDAP1, PDCD10, PDCD4, PDCD5, PDCD6, PDCD6IP, PDHA1, PDHB, PDIA3, PDIA4, PDIA6, PDLIM1, PDLIM4, PDLIM5, PDLIM7, PDXK, PEA15, PEBP1, PELP1, PEPD, PES1, PEX11B, PFDN1, PFDN2, PFDN4, PFDN6, PFKL, PFKM, PFKP, PFN1, PFN2, PGAM1, PGAM5, PGD, PGK1, PGLS, PGLYRP2, PGM1, PGM2, PGM3, PGM5, PGRMC1, PGRMC2, PHB1, PHB2, PHF5A, PHGDH, PI4K2A, PIGR, PIN4, PIP, PITHD1, PITPNA, PITPNB, PKM, PKP1, PKP3, PLA2G4E, PLB1, PLBD1, PLBD2, PLCB3, PLCD1, PLCH1, PLD3, PLEC, PLG, PLIN3, PLP2, PLS3, PLSCR3, PLTP, PLXNB2, PM20D1, PML, PMPCA, PMPCB, PMVK, PNP, PNPT1, POF1B, POR, POSTN, POTEE, PPA1, PPA2, PPCS, PPIA, PPIB, PPIC, PPID, PPIH, PPL, PPME1, PPP1CA, PPP1CB, PPP1CC, PPP1R12A, PPP1R13L, PPP1R14B, PPP1R7, PPP2R1A, PPP2R2A, PPP3CA, PPP4R1, PPT1, PRCP, PRDX1, PRDX2, PRDX3, PRDX4, PRDX5, PRDX6, PRELP, PREP, PRH1, PRKAA1, PRKACB, PRKAR1A, PRKAR2A, PRKCSH, PRKDC, PRMT1, PRMT5, PRNP, PROCR, PROM2, PROS1, PRPF19, PRPF3, PRPF6, PRPF8, PRPS2, PRR4, PRRC1, PRSS3, PRTN3, PRXL2A, PSAPL1, PSMA1, PSMA2, PSMA3, PSMA4, PSMA5, PSMA6, PSMA7, PSMB1, PSMB2, PSMB3, PSMB4, PSMB5, PSMB6, PSMB7, PSMB8, PSMB9, PSMC1, PSMC2, PSMC3, PSMC4, PSMC5, PSMC6, PSMD1, PSMD11, PSMD12, PSMD13, PSMD14, PSMD2, PSMD3, PSMD4, PSMD5, PSMD6, PSMD7, PSMD8, PSMD9, PSME1, PSME2, PSME3, PSPH, PTBP1, PTBP2, PTBP3, PTGES, PTGES2, PTGES3, PTGFRN, PTGR1, PTGS1, PTK6, PTK7, PTMA, PTMS, PTPA, PTPN1, PTPN11, PTPRC, PTPRZ1, PUF60, PURA, PURB, PYCARD, PYGB, PYGL, PYM1, QARS1, QDPR, QKI, QPCT, QSOX1, RAB10, RAB13, RAB14, RAB15, RAB18, RAB1A, RAB1B, RAB21, RAB25, RAB27B, RAB2A, RAB31, RAB33B, RAB34, RAB35, RAB38, RAB3GAP2, RAB5A, RAB5C, RAB6A, RAB7A, RABEP1, RABL6, RAC1, RAC2, RACK1, RAD23B, RALA, RALB, RALY, RAN, RANBP1, RANBP2, RANGAP1, RAP2B, RARS1, RBBP7, RBM14, RBM25, RBM3, RBM39, RBM8A, RBMX, RBP1, RCC1, RCC2, RCN1, RCN2, RECQL, REEP5, REXO2, RHOA, RHOG, RIC8A, RIN3, RMDN3, RNASE7, RNH1, RNPEP, RNPS1, RO60, ROCK2, RPA1, RPF2, RPIA, RPL10, RPL10A, RPL11, RPL12, RPL13, RPL13A, RPL14, RPL15, RPL17, RPL18, RPL18A, RPL19, RPL21, RPL22, RPL22L1, RPL23, RPL23A, RPL24, RPL26, RPL27, RPL27A, RPL28, RPL29, RPL3, RPL30, RPL31, RPL32, RPL34, RPL35, RPL35A, RPL36, RPL38, RPL4, RPL5, RPL6, RPL7, RPL7A, RPL8, RPL9, RPLP0, RPLP1, RPLP2, RPN1, RPN2, RPRD1B, RPS10, RPS11, RPS12, RPS13, RPS14, RPS15, RPS15A, RPS16, RPS17, RPS18, RPS19, RPS2, RPS20, RPS21, RPS23, RPS24, RPS25, RPS26, RPS27, RPS28, RPS29, RPS3, RPS3A, RPS4X, RPS5, RPS6, RPS6KA3, RPS7, RPS8, RPS9, RPSA, RRAGA, RRAS, RRBP1, RRP12, RRS1, RSL1D1, RSU1, RTCA, RTCB, RTN3, RTN4, RTRAF, RUVBL1, RUVBL2, S100A10, S100A11, S100A13, S100A14, S100A16, S100A2, S100A4, S100A6, S100A7, S100A7A, S100A8, S100A9, S100P, SAA4, SACK1B, SACK1H, SAE1, SAFB, SAMD9, SAMHD1, SAMM50, SAP18, SAR1A, SARNP, SARS1, SART3, SBDS, SBSN, SCARB2, SCEL, SCFD1, SCGB1D1, SCGB1D2, SCGB2A1, SCGB2A2, SCP2, SCPEP1, SCRIB, SCRN1, SDC1, SDCBP2, SDHA, SDHB, SDR16C5, SDR9C7, SEC11A, SEC14L2, SEC22B, SEC23A, SEC23B, SEC24C, SEC31A, SEC61A1, SEC61B, SEC61G, SEC63, SELENBP1, SEPTIN10, SEPTIN11, SEPTIN2, SEPTIN7, SEPTIN8, SEPTIN9, SERBP1, SERPINA1, SERPINA12, SERPINA3, SERPINA7, SERPINB1, SERPINB12, SERPINB13, SERPINB2, SERPINB3, SERPINB4, SERPINB5, SERPINB7, SERPINB8, SERPINB9, SERPINC1, SERPIND1, SERPINF1, SERPINF2, SERPING1, SERPINH1, SET, SF1, SF3A1, SF3A3, SF3B1, SF3B2, SF3B3, SF3B4, SFI1, SFN, SFPQ, SFXN1, SFXN3, SGPL1, SGSH, SH3BGRL, SH3BGRL3, SH3GL1, SH3GLB1, SH3GLB2, SHMT2, SHPK, SIDT2, SIPA1, SKIC2, SKIC8, SKP1, SLC1A5, SLC25A1, SLC25A11, SLC25A13, SLC25A24, SLC25A3, SLC25A5, SLC25A6, SLC27A3, SLC2A1, SLC35A4, SLC35F6, SLC3A2, SLC4A1, SLC75A1, SLC7A5, SLIRP, SLK, SLURP2, SMC1A, SMR3B, SMU1, SNCG, SND1, SNRNP200, SNRNP40, SNRNP70, SNRPA, SNRPA1, SNRPD1, SNRPD2, SNRPD3, SNRPE, SNRPF, SNU13, SNX1, SNX12, SNX2, SNX3, SNX6, SOD1, SOD2, SOD3, SON, SORD, SPCS1, SPCS2, SPCS3, SPINT1, SPR, SPRR3, SPTAN1, SPTBN1, SPTBN2, SPTLC1, SQOR, SRC, SRCIN1, SRI, SRM, SRP14, SRP68, SRP72, SRP9, SRRM2, SRRT, SRSF1, SRSF2, SRSF3, SRSF4, SRSF6, SRSF7, SRSF9, SSB, SSBP1, SSH3, SSR1, SSR4, SSRP1, ST13, STARD10, STARD3, STAT1, STAT3, STIM1, STIP1, STK24, STMN1, STOM, STOML2, STRAP, STS, STT3A, STXBP2, SUB1, SUCLA2, SUCLG1, SUCLG2, SUGT1, SUMF2, SUN1, SUN2, SUPT16H, SURF4, SYNCRIP, SYNE2, SYNGR2, SYNJ2BP, SYNM, SYPL1, SYTL1, TACSTD2, TADA2B, TAF15, TAGLN, TAGLN2, TALDO1, TAP2, TAPBP, TARDBP, TARS1, TAX1BP3, TBCA, TBCB, TBCK, TCERG1, TCOF1, TCP1, TECR, TES, TF, TFG, TFRC, TGFBI, TGM1, TGM2, TGM3, TGM5, THBS1, THRAP3, THY1, TIGAR, TIMP1, TINAGL1, TIPRL, TJP1, TJP2, TKFC, TKT, TKTL2, TLN1, TM9SF2, TM9SF4, TMCO1, TMED10, TMED2, TMED4, TMED7, TMED9, TMEM109, TMEM167A, TMEM256, TMEM33, TMEM43, TMEM50A, TMOD3, TMPO, TMPRSS13, TMSB10, TMSB4X, TMTC3, TMX1, TMX3, TMX4, TNC, TNFAIP2, TNPO1, TOLLIP, TOM1, TOM1L2, TOMM22, TOMM34, TOMM40, TOMM5, TOMM7, TOMM70, TOP1, TOP2B, TOR1AIP1, TP53I3, TPD52L1, TPD52L2, TPI1, TPM1, TPM2, TPM3, TPM4, TPP1, TPP2, TPR, TPT1, TRA2A, TRA2B, TRADD, TRAP1, TRAPPC3, TREX2, TRIM16, TRIM25, TRIM28, TRIM29, TRMT112, TRPV5, TSG101, TSLIG3B, TSN, TSPO, TST, TTLL12, TTR, TUBA1A, TUBA4A, TUBB, TUBB2A, TUBB3, TUBB4B, TUBB6, TUFM, TULP2, TWF1, TWF2, TXN, TXNDC17, TXNDC5, TXNL1, TXNRD2, TYMP, U2AF1, U2AF2, UAP1L1, UBA1, UBA2, UBA3, UBA5, UBA6, UBE2I, UBE2L3, UBE2M, UBE2N, UBE2V1, UBE2Z, UBLCP1, UBQLN1, UBTF, UBXN1, UCHL3, UFD1, UFL1, UFM1, UGDH, UGGT1, UGP2, UMPS, UNC45A, UPF1, UPP1, UQCR10, UQCRB, UQCRC1, UQCRC2, UQCRFS1, UQCRQ, USO1, USP14, USP15, USP5, USP7, USP9X, UTP4, VAMP7, VAMP8, VAPA, VAPB, VARS1, VASP, VAT1, VCAN, VCL, VCP, VDAC1, VDAC2, VDAC3, VIM, VPS13C, VPS18, VPS25, VPS26A, VPS35, VPS36, VPS4B, VPS51, VSNL1, VTA1, VTN, VWA1, VWA5A, VWF, WARS1, WASF2, WDR1, WDR18, WDR77, WDR91, WSCD1, XPO1, XPO7, XRCC5, XRCC6, XRN2, YARS1, YBX1, YBX3, YKT6, YOD1, YWHAB, YWHAE, YWHAG, YWHAH, YWHAQ, YWHAZ, ZC3HAV1, ZG16B, ZNF185, ZNF207, ZYX
Column: 41467_2024_54643_MOESM7_ESM.xlsx-Fig5d-Genes

Genes (492): A2ML1, ABAT, ABHD10, ACAT1, ACO2, ACTBL2, ACTN1, ACTN4, ACTR2, ACTR3, ADD1, ADD3, AHCY, ALB, ALDH2, ALDH4A1, ALDH5A1, ALDH6A1, ALDH7A1, ALDH9A1, ALDOA, ALDOC, ALOX12B, AMPH, ANK2, ANXA1, ANXA2, ANXA5, ANXA6, ANXA7, AP2A2, AP2B1, AP2M1, AP2S1, APOD, ARF5, ARG1, ARHGDIA, ARPC2, ARPC4, ASRGL1, ATP1A1, ATP1A2, ATP1A3, ATP1B1, ATP2A2, ATP2B1, ATP2B2, ATP5F1A, ATP5F1B, ATP5F1C, ATP5F1D, ATP5PB, ATP5PO, ATP6AP1, ATP6V0A1, ATP6V0D1, ATP6V1A, ATP6V1B2, ATP6V1E1, ATP6V1F, AUH, AZGP1, BASP1, BCAN, BLMH, CA1, CA2, CACNA2D1, CADM2, CALML3, CALML5, CAMK2A, CAMK2B, CAND1, CANX, CAPN1, CASP14, CAT, CBR1, CCT2, CCT3, CCT4, CCT6A, CCT7, CCT8, CD47, CDAN1, CDC50A, CDSN, CEND1, CFL1, CKB, CKMT1A, CLTA, CLTC, CNDP2, CNP, CNTN1, COL1A1, COL1A2, COL6A3, CORO1A, COX5A, COX6C, COX7A2, CPA4, CPE, CRMP1, CRTAC1, CRYM, CS, CST3, CSTA, CTBP1, CTNNB1, CTSB, CTSD, DCD, DCTN1, DCXR, DDAH1, DDT, DDX39B, DLAT, DLD, DLG4, DLST, DNM1, DNM1L, DNM3, DPYSL2, DSC1, DSC3, DSG1, DSP, DYNC1H1, ECM1, EEF1A2, EEF2, EIF4H, EIF5A, ENDOD1, ENO1, ENO2, EPB41L1, EPDR1, FABP3, FABP5, FABP7, FASN, FH, FLG, FLG2, FLOT2, FSCN1, FTH1, FTL, GABRA1, GAPDH, GDI1, GFAP, GGCT, GGH, GLS, GLUD1, GLUL, GM2A, GNAI1, GNAO1, GNB1, GNB4, GNG12, GNG2, GOLGA3, GOT1, GOT2, GPHN, GPI, GPM6A, GSDMA, GSS, GSTP1, H2AC21, H3-7, H4C1, HADHB, HAL, HBA1, HBB, HBD, HK1, HNRNPA2B1, HNRNPK, HRNR, HSD17B10, HSP90AA1, HSP90AB1, HSP90B1, HSPA1L, HSPA5, HSPA8, HSPA9, HSPB1, HSPD1, HSPE1, ICAM5, IDE, IDH3A, IDH3G, IGSF8, IMPA1, INA, IRGQ, ITIH5, JUP, KCNA2, KPLCE, KPNB1, KPRP, KRT1, KRT10, KRT12, KRT14, KRT16, KRT17, KRT19, KRT2, KRT23, KRT5, KRT6A, KRT6B, KRT77, KRT78, KRT80, KRT9, L1CAM, LAMP2, LAP3, LCN1, LDHA, LDHB, LGALS1, LGALS7, LMNA, LSAMP, LTF, LYZ, MAG, MAP1A, MAP1B, MAP1LC3A, MAP2, MAP3K4, MAP6, MAPK1, MAPT, MBP, MCM10, MDH1, MDH2, ME1, MIF, MSN, MT-CO2, MTHFD1, MYH10, MYH9, MYL6, MYO18A, NAPB, NCAM1, NCAN, NCCRP1, NDUFA9, NDUFB4, NDUFC2, NDUFS1, NDUFS3, NDUFV2, NEDD8, NEFH, NEFL, NEFM, NEGR1, NFASC, NIPSNAP2, NPEPPS, NPM1, NPTN, NRCAM, NRGN, NSF, NUCLEOLIN, OGDH, OMG, OR2B2, PA2G4, PABPC1, PACSIN1, PADI2, PALM, PARK7, PC, PCMT1, PCP4, PDCD6IP, PDHA1, PDHB, PDIA3, PDXP, PEA15, PEBP1, PEPD, PFKM, PGAM1, PGAM5, PGD, PGK1, PGM1, PHB1, PHB2, PHF24, PHGDH, PIGR, PIN1, PIP, PKM, PKP1, PLEC, PLP1, PNP, POF1B, PPA1, PPIA, PPP1CB, PPP2CB, PPP2R1A, PPP3CA, PPP3R1, PRB3, PRDX1, PRDX2, PRDX3, PRDX5, PRDX6, PRKAR2A, PRRT2, PRSS3, PSMA1, PSMA2, PSMA3, PSMA5, PSMA6, PSMA7, PSMB1, PSMB2, PSMB5, PSMB6, PSMD2, PTGDS, PTPRZ1, PYGB, QDPR, RAB10, RAB11B, RAB3C, RACK1, RB1CC1, RPL11, RPL13, RPL14, RPL18, RPL22, RPL23, RPL23A, RPL27A, RPL28, RPL38, RPL4, RPL6, RPL7, RPL7A, RPL8, RPS11, RPS18, RPS26, RPS28, RPS3, RPS6, RPS8, RPS9, RTN4, S100A14, S100A6, S100A7, S100A8, S100A9, SCFD1, SCGB1D2, SCGB2A2, SELENBP1, SEPTIN11, SEPTIN2, SEPTIN3, SEPTIN5, SEPTIN7, SERPINB12, SERPINB3, SERPINB7, SET, SH3BGRL, SH3GL1, SH3GL2, SIRPA, SLC1A2, SLC1A3, SLC25A12, SLC25A6, SLC8A2, SMCHD1, SNAP25, SNAP91, SNCA, SNCB, SNTA1, SNX12, SOD1, SPTAN1, SPTBN1, SPTBN2, SRCIN1, SRSF2, STIP1, STMN1, STOM, STX1A, STX1B, STXBP1, SUGT1, SYN1, SYN2, SYNJ1, SYT1, TADA2B, TAGLN3, TALDO1, TCP1, TGM1, TGM3, TKT, TMOD2, TMSB4X, TNR, TOM1L2, TPI1, TPM1, TPM3, TPPP, TTYH1, TUBA1A, TUBA4A, TUBB, TUBB2A, TUBB3, TUBB4A, TUBB4B, TUFM, TXN, UBA1, UBE2N, UCHL1, UQCRC1, UQCRC2, USP5, VAMP2, VCAN, VCP, VDAC1, VDAC2, VIM, VPS35, VSNL1, VTA1, WIPF1, YWHAB, YWHAE, YWHAG, YWHAH, YWHAQ, YWHAZ, ZG16B
Column: 41467_2024_54643_MOESM7_ESM.xlsx-Supplementary_Fig14c-Genes

Genes (677): ABCE1, ABHD14B, ABI1, ACAA1, ACADM, ACADSB, ACAP1, ACIN1, ACTA1, ACTB, ACTBL2, ACTG2, ACTL6B, ACTN1, ACTN4, ACTR2, ADCY3, ADH1B, ADSS2, AFAP1L2, AGFG1, AGPS, AHNAK, AIMP2, AK1, AK2, AK3, ALB, ALDH18A1, ALDH9A1, ALDOA, ALDOC, ALYREF, AMPD3, ANK1, ANXA1, ANXA11, ANXA2, ANXA3, ANXA5, ANXA6, AP1G2, AP2B1, AP3B1, APEH, APEX1, APMAP, APOBR, ARAP1, ARG1, ARHGAP1, ARHGAP17, ARHGAP25, ARHGDIA, ARHGDIB, ARL3, ARL6IP5, ARPC1B, ARPC2, ASPRV1, ATIC, ATP12A, ATP1A1, ATP5F1A, ATP5F1B, ATP6V0D1, ATP6V1A, ATP6V1B2, ATP6V1D, AZGP1, AZU1, B2M, BACC1, BIN1, BIN2, BKGD, BLOC1S2, BLVRB, BTF3L4, C1QC, C3, C4A, CA1, CA2, CACTIN, CALD1, CALM1, CALML3, CALU, CANX, CAP1, CAPG, CAPNS1, CAPZA1, CAPZB, CARHSP1, CASP14, CAST, CAVIN1, CAVIN2, CBR1, CCT2, CCT3, CCT5, CCT7, CD163, CD44, CD74, CDC5L, CDK5RAP3, CDV3, CEACAM6, CFL1, CHIT1, CLIC1, CLTC, CMPK1, CNDP2, COL1A1, COL1A2, COL3A1, COL4A1, COL4A2, COL6A1, COL6A3, COPB2, COPE, COPS2, CORO1A, COTL1, COXFA4, CPSF6, CRABP1, CREB1, CS, CSK, CSN1S1, CSRP1, CSTB, CTNNA1, CTSG, CYB5A, CYB5B, DAP, DCTN2, DDAH1, DDB1, DDOST, DDRGK1, DDX17, DDX39A, DDX39B, DDX3X, DDX46, DECR1, DEK, DES, DFFA, DHX9, DIABLO, DNAJC19, DNAJC9, DOCK2, DOCK8, DPP3, DPYSL3, DRG1, DSC1, DSC3, DSG1, DSP, DYNC1H1, ECHDC1, ECHS1, ECPAS, EEA1, EEF1A1, EEF1B2, EEF1D, EFHD1, EHD1, EHD2, EIF2S3B, EIF3J, EIF3L, EIF4A1, EIF4H, EIF5A, ELANE, ELMO1, EMILIN1, ENO1, ETFA, EZR, F13A1, FANCG, FCER2, FERMT3, FGA, FGB, FGD2, FGG, FGR, FLG, FLG2, FLII, FLNA, FLNB, FLOT1, FMNL1, FN1, FNBP1, FSCN1, FTH1, FUBP1, FUS, G6PD, GANAB, GAPDH, GCN1, GDI2, GFAP, GFUS, GGA2, GIMAP1, GIMAP4, GLOD4, GLRX, GLUD1, GNAI2, GNG7, GORASP2, GOT1, GOT2, GP1BB, GPI, GPSM3, GSDMA, GSN, GSR, GSTO1, GTF2I, H1-0, H1-10, H1-2, H1-3, H1-4, H2AC20, H2AC21, H2AZ1, H2BC4, H3-3A, H4C1, HADHA, HAL, HBA1, HBB, HBD, HCFC1, HCLS1, HDDC2, HDHD2, HIBADH, HIF1AN, HINT1, HINT2, HK1, HK3, HKDC1, HLA-A, HLA-B, HLA-DQB2, HLA-DRB5, HMGA1, HMGB1, HMOX1, HMX3, HNRNPA0, HNRNPA1, HNRNPA2B1, HNRNPA3, HNRNPC, HNRNPH1, HNRNPK, HNRNPM, HNRNPR, HNRNPU, HNRNPUL2, HP1BP3, HPRT1, HRNR, HSD17B10, HSP90AA1, HSP90AB1, HSP90B1, HSPA12B, HSPA1A, HSPA1L, HSPA4L, HSPA5, HSPA8, HSPA9, HSPD1, HSPE1, HSPG2, IFI16, IFI35, IFITM3, IL16, ILF3, IMMT, IMPDH2, INPP5D, IQGAP1, ITGA1, ITGA2B, ITGAM, ITGB2, ITGB3, ITGB4, ITIH1, JPT1, KANK2, KHDRBS1, KHSRP, KIF13B, KIF5B, KRT1, KRT10, KRT12, KRT14, KRT15, KRT16, KRT17, KRT2, KRT23, KRT27, KRT28, KRT3, KRT4, KRT5, KRT6A, KRT6B, KRT6C, KRT7, KRT71, KRT72, KRT73, KRT74, KRT75, KRT76, KRT77, KRT78, KRT79, KRT8, KRT80, KRT9, LACTB, LAP3, LCP1, LCP2, LDHB, LETM1, LMNA, LMNB1, LMNB2, LRPPRC, LSP1, LTF, LUC7L3, LYPLA1, LYPLA2, LYZ, LZIC, LZTFL1, M6PR, MACROH2A1, MACROH2A2, MAN2B1, MAP4, MAST3, MATR3, MDH1, MDH2, MDN1, MECP2, MED24, MICAL1, MMP9, MNDA, MOV10L1, MPO, MTHFD1, MX2, MYADM, MYH1, MYH10, MYH14, MYH9, MYL12A, MYL6, MYO18A, MZB1, NACA, NADK2, NCCRP1, NCEH1, NCKAP1L, NDUFB4, NDUFS1, NDUFS2, NEK9, NES, NIFK, NIPSNAP1, NOLC1, NOP2, NOP56, NOP58, NPM1, NUCLEOLIN, NUDT21, NUMA1, NUP205, OLA1, OLFM4, OR6C74, P4HB, PACSIN2, PAK2, PARP1, PARP14, PCBP1, PCBP3, PCK2, PCYT1A, PDCD4, PDIA3, PDIA6, PDLIM1, PDLIM2, PEBP1, PELP1, PEX19, PFKM, PFN1, PGAM1, PGD, PGK1, PGM1, PITPNM3, PKM, PLCG2, PLEC, PLEK, PLEKHO2, PLIN3, PLS3, PLXNB2, PML, POLR2B, POTEF, POTEI, PPBP, PPCS, PPIA, PPM1F, PPP1CB, PPP1R11, PPP1R14B, PPP1R7, PPP5C, PPT1, PRDX5, PRKACB, PRKCB, PRKDC, PRPS1, PRPSAP2, PRSS2, PRSS3, PSMA3, PSMB1, PSMB10, PSMB8, PSMB9, PSMC6, PSME1, PTMA, PTMS, PTPN11, PTPRC, PUF60, PURA, PURB, PYGB, PYGL, RAB11FIP5, RAB14, RAB1B, RAB2B, RAB5B, RAB6D, RAB7A, RAC1, RAC2, RALB, RAN, RAP1A, RASSF2, RBM10, RBM12, RBM3, RCSD1, RHOG, RNPEP, RNPS1, ROCK1, RPA1, RPA2, RPL10L, RPL12, RPL21, RPL4, RPL5, RPL6, RPL7A, RPLP0, RPLP2, RPS13, RPS15, RPS24, RPS26, RPS27A, RPS3, RPS3A, RPS8, RPSA, S100A11, S100A7, S100A8, S100A9, SAA1, SAFB, SAFB2, SAMHD1, SASH3, SCFD1, SCRN1, SDCBP, SDHA, SEC61A1, SELENBP1, SEPTIN11, SEPTIN2, SEPTIN6, SEPTIN7, SERBP1, SERPINA1, SERPINB10, SERPINB3, SH3BGRL3, SH3BP1, SH3KBP1, SHANK3, SKP1, SLC25A11, SLC25A5, SLC25A6, SLC2A3, SLC4A1, SLTM, SMARCC1, SMARCC2, SND1, SNRPA1, SNRPC, SNRPD3, SNX5, SNX9, SOD1, SORBS2, SORBS3, SP100, SPTBN1, SQOR, SRC, SRP72, SRRM2, SRSF3, SRSF7, SSB, SSR3, STRN4, STX12, STX7, SWAP70, SYK, SYPL1, TALDO1, TAX1BP3, TCOF1, TCP1, TGFB1, TGM3, THBS1, THEMIS2, TKT, TLN1, TMEM41B, TMPO, TNC, TNPO1, TNS2, TNXB, TOMM40, TOMM70, TOR1AIP1, TPD52, TPI1, TPP1, TRA2A, TRA2B, TRIM28, TRIP10, TSLIG3B, TTC1, TUBA3C, TUBA4A, TUBA8, TUBB, TUBB2A, TUBB4A, TUBB6, TUBB8, TUFM, TWF2, TXN, TXNDC5, TYMP, U2AF1, U2AF2, UBA1, UBA6, UBAP2L, UBE2G1, UGGT1, UMPS, UNC13D, UQCRC2, UTRN, VAMP2, VARS1, VAT1, VCAM1, VCL, VCP, VDAC1, VDAC2, VIM, VWF, WASHC2C, WBP2, WDR1, WDR37, XPC, XRCC5, XRCC6, YBX1, YWHAB, YWHAE, YWHAG, YWHAZ, ZNF148, ZPR1, ZW10, ZYX
Column: 41467_2024_54643_MOESM7_ESM.xlsx-Supplementary_Fig16c-Genes

Paper: PMC11730317 (part 3 of 3)
